Gene lists read by software from the paper's tables and supplementary files (Rummagene). Names were converted to human gene symbols, whatever the organism studied; row order is not kept.

Genes (5): BTK, CD40, CSF1, MT-CO2, TREM1
Column: fimmu-10-01998.nxml--Target
Caption: In addition to the polarization methods mentioned, we summarize the common polarization targets in **Table 1**  Summary of the common polarization targets of TAMsTLRCSF1CD40IL12TREM-1BTKCOX2

Paper: PMC6712945
